Gene lists read by software from the paper's tables and supplementary files (Rummagene). Names were converted to human gene symbols, whatever the organism studied; row order is not kept.

Genes (5): C3, C4A, C5, C6, C7
Column: fbioe-12-1416872.nxml-TABLE_3-Single-level_drilling

Paper: PMC11272535
